Paper: PMC6244318
Source: Rummagene, which extracts columns of genes from supplementary tables. Genes are given as human symbols even where the study used another organism, and not in the table's order.

Column: 41598_2018_35315_MOESM3_ESM.xlsx-bta-miR-486-Unnamed_1
Caption: Enrichment Analysis (ORA) using the target genes list of the DE miRNAs (Supplementary Table **S3**)  Supplementary Table S3
Genes (19): MAPK8, HK2, FOXO1, PPARGC1A, PIK3R1, IKBKB, PIK3CA, PRKAB2, PRKAA2, TSC1, PDPK1, G6PC3, CALML4, PPP1CB, EIF4E, RPS6KB1, KRAS, MAPK10, ELK1

Column: 41598_2018_35315_MOESM3_ESM.xlsx-bta-miR-339a_b-Unnamed_1
Caption: Enrichment Analysis (ORA) using the target genes list of the DE miRNAs (Supplementary Table **S3**)  Supplementary Table S3
Genes (24): EXOC7, PIK3CA, GRB2, TSC1, PTPRF, AKT3, HKDC1, SOS1, IKBKB, PIK3R5, SHC3, MAPK8, PIK3CD, PPP1R3F, IRS1, FASN, AKT2, EIF4EBP1, RAPGEF1, HK1, CRK, G6PC2, PPP1R3D, PDPK1

Column: 41598_2018_35315_MOESM3_ESM.xlsx-bta-miR-378-Unnamed_1
Caption: Enrichment Analysis (ORA) using the target genes list of the DE miRNAs (Supplementary Table **S3**)  Supplementary Table S3
Genes (16): PRKACA, PDPK1, PHKA2, EIF4EBP1, PIK3CD, PRKAA2, TSC1, PTPN1, PYGM, PRKAR2B, G6PC1, AKT3, SHC3, AKT2, PTPRF, G6PC3

Column: 41598_2018_35315_MOESM3_ESM.xlsx-bta-miR-30b-5p-Unnamed_1
Caption: Enrichment Analysis (ORA) using the target genes list of the DE miRNAs (Supplementary Table **S3**)  Supplementary Table S3
Genes (13): ATM, KRAS, FOXO1, G6PC3, SMAD2, MAPK8, IL7R, CAT, NLK, PIK3CD, MAPK9, ATG12, FBXO32

Column: 41598_2018_35315_MOESM3_ESM.xlsx-bta-miR-339ab_FoxO-Unnamed_1
Caption: Enrichment Analysis (ORA) using the target genes list of the DE miRNAs (Supplementary Table **S3**)  Supplementary Table S3
Genes (25): AGAP2, TGFBR1, S1PR4, G6PC2, AKT3, GRB2, EGFR, TGFBR2, IKBKB, MAPK14, PDPK1, IRS1, CDK2, PIK3CA, MAPK12, SOS1, MAPK8, FBXO32, CCNG2, PIK3R5, PIK3CD, AKT2, STK4, S1PR1, BCL2L11

Column: 41598_2018_35315_MOESM3_ESM.xlsx-bta-miR-423-5p-Unnamed_1
Caption: Enrichment Analysis (ORA) using the target genes list of the DE miRNAs (Supplementary Table **S3**)  Supplementary Table S3
Genes (32): PDGFA, PDGFRB, NGFR, RAPGEF3, FGFR2, ANGPT4, FGFR1, CTNND1, FYB1, PLCB1, EFNA2, FGF23, NGF, TLN1, RAPGEF1, RASSF5, LPAR1, GRIN2A, PGF, PDGFRA, RAP1A, CSF1, GNAI2, RAC2, RAP1GAP, FGFR4, EFNA1, MAPK12, MAPK3, ITGAL, CALML4, FGF18

Column: 41598_2018_35315_MOESM5_ESM.xlsx-MEtan_muscle-Unnamed_1
Caption: were functionally enriched for signaling pathways related to protein and lipid metabolism (Supplementary Table **S5**)  Supplementary Table S5
Genes (21): HGF, LIF, OSM, CCL11, CCR2, TNFRSF12A, TNFRSF18, CXCL11, IL22RA1, IL6R, PRL, TNFSF4, CCR1, TNFRSF6B, GDF5, CCL2, CXCR2, CXCL8, CD40, CXCR4, OSMR

Column: 41598_2018_35315_MOESM5_ESM.xlsx-MEred_muscle-Unnamed_1
Caption: were functionally enriched for signaling pathways related to protein and lipid metabolism (Supplementary Table **S5**)  Supplementary Table S5
Genes (14): RHOA, PLCB2, GRK6, LYN, CCR6, HCK, VAV3, GRK3, PIK3R3, PREX1, SHC1, CXCL16, CCR7, GNG12

Column: 41598_2018_35315_MOESM5_ESM.xlsx-MEsalmon_liver-ID_bta04141_Name_Protein_processing_in_endoplasmic_reticulum_-_Bos_taurus_cow; 41598_2018_35315_MOESM5_ESM.xlsx-MEsalmon_liver-Unnamed_1
Caption: were functionally enriched for signaling pathways related to protein and lipid metabolism (Supplementary Table **S5**)  Supplementary Table S5
Genes (8): HSPA6, HSP90AB1, HSPBP1, HSPA1L, HSPA8, HSP90AA1, DNAJB1, RNF5

Column: 41598_2018_35315_MOESM5_ESM.xlsx-MEgreen_liver-ID_bta03050_Name_Proteasome_-_Bos_taurus_cow; 41598_2018_35315_MOESM5_ESM.xlsx-MEgreen_liver-Unnamed_1
Caption: were functionally enriched for signaling pathways related to protein and lipid metabolism (Supplementary Table **S5**)  Supplementary Table S5
Genes (10): PSMB1, PSMD8, PSMD4, PSMB2, PSMB3, PSMA6, PSMC4, PSMC1, PSMB5, PSMC5

Column: 41598_2018_35315_MOESM4_ESM.xlsx-MEturquoise_muscle-Unnamed_1
Caption: to Rap1 and VEGF signaling pathways, metabolism of xenobiotics, and metabolic pathways (Supplementary Table **S4**)  Supplementary Table S4
Genes (32): SKP1, ZFYVE16, SMAD7, ROCK1, SMAD4, ACVR2A, PPP2CB, PPP2CA, LTBP1, ZFYVE9, RBX1, PPP2R1A, IFNG, TGFBR1, SP1, TGFB2, AMH, CREBBP, ACVR1B, TGIF2, TFDP1, BMPR1A, SMAD1, SMAD5, SMURF2, ACVR2B, CUL1, BMPR1B, NOG, NODAL, BMPR2, SMAD9

Column: 41598_2018_35315_MOESM4_ESM.xlsx-MEgreen_liver-ID_bta00980_Name_Metabolism_of_xenobiotics_by_cytochrome_P450_-_Bos_taurus_cow; 41598_2018_35315_MOESM4_ESM.xlsx-MEgreen_liver-Unnamed_1
Caption: to Rap1 and VEGF signaling pathways, metabolism of xenobiotics, and metabolic pathways (Supplementary Table **S4**)  Supplementary Table S4
Genes (7): GSTA2, CYP1A2, GSTA5, AKR7A2, ADH4, GSTT1, GSTA4

Column: 41598_2018_35315_MOESM4_ESM.xlsx-MEpink_liver-ID_bta01100_Name_Metabolic_pathways_-_Bos_taurus_cow; 41598_2018_35315_MOESM4_ESM.xlsx-MEpink_liver-Unnamed_1
Caption: to Rap1 and VEGF signaling pathways, metabolism of xenobiotics, and metabolic pathways (Supplementary Table **S4**)  Supplementary Table S4
Genes (58): ACAT2, MOCS1, PGM1, PAH, KYAT1, INPP5B, GALNT4, ACAD8, DMGDH, AGMAT, ALDH6A1, CHKA, GCSH, AKR1B10, MTHFD1, CYP2C18, FH, XYLB, GAMT, NADK, PHGDH, HLCS, AGXT, COX15, HPD, OTC, HGD, CYP2R1, CDA, GALNT12, CBS, QPRT, ADK, PCYT2, ST6GALNAC6, DHCR24, ACAA2, GCLC, CBR1, TPI1, SUCLG2, ACAA1, SDHB, ADSS1, ALG9, BCAT2, MTHFD2L, ETNK2, BCKDHA, THTPA, SAT2, IVD, PGAP1, ALDOB, AOX1, PON1, AHCY, PCCA

Column: 41598_2018_35315_MOESM4_ESM.xlsx-MEpurple_liver-ID_bta04015_Name_Rap1_signaling_pathway_-_Bos_taurus_cow; 41598_2018_35315_MOESM4_ESM.xlsx-MEpurple_liver-Unnamed_1
Caption: to Rap1 and VEGF signaling pathways, metabolism of xenobiotics, and metabolic pathways (Supplementary Table **S4**)  Supplementary Table S4
Genes (18): PDGFA, PLCB4, TEK, GNAI2, ADCY5, CSF1, PRKD3, FGFR1, FLT4, RAPGEF4, RALB, AKT3, RAP1B, RAPGEF1, HGF, KDR, FLT1, CSF1R

Column: 41598_2018_35315_MOESM4_ESM.xlsx-MEcyan_liver-ID_bta04370_Name_VEGF_signaling_pathway_-_Bos_taurus_cow; 41598_2018_35315_MOESM4_ESM.xlsx-MEcyan_liver-Unnamed_1
Caption: to Rap1 and VEGF signaling pathways, metabolism of xenobiotics, and metabolic pathways (Supplementary Table **S4**)  Supplementary Table S4
Genes (7): PLA2G4A, NRAS, BAD, PRKCB, MAPKAPK3, MAPK14, PIK3CD
